Paper: PMC7888644
Gene lists read by software from the paper's tables and supplementary files (Rummagene). Names were converted to human gene symbols, whatever the organism studied; row order is not kept.

Column: pone.0246901.s003.xlsx-File_S2-Gene_name
Caption: and 65 for MERS-CoV infection were found involved in pathogenesis (Table 2, data in **S2 File**)  The merged gene name lists for the MERS-CoV and SARS-CoV/CoV-2.(XLSX)  Click here for additional data file
Genes (808): AAR2, AASS, AATF, ABCC1, ABHD17A, ABO, ACAD9, ACADM, ACE2, ACSL3, ADAM17, ADAM9, ADAMTS1, ADAMTS13, ADAP2, ADAR, AGPS, AGTR2, AKAP8, AKAP8L, AKAP9, AKT1, ALB, ALG11, ALG5, ALG8, ANO6, ANPEP, AP2A2, AP2M1, AP3B1, APOBEC3A, APOBEC3B, APOBEC3G, AR, ARF6, ARHGEF3, ARL4D, ARL6IP6, ARRB1, ASPSCR1, ASS1, ATE1, ATF5, ATF6, ATG16L1, ATG5, ATG7, ATP13A3, ATP1B1, ATP5MG, ATP6AP1, ATP6V1A, ATP6V1G1, AVP, AXL, BAG2, BAG5, BAG6, BAP1, BBS9, BCKDK, BCL2, BCL2A1, BCL2L1, BCL2L2, BCL6, BCS1L, BECN1, BRD2, BRD4, BRF1, BSG, BST2, BTF3, BTK, BZW2, C1QTNF1, C1RL, C3, CAB39L, CAMK2D, CAMLG, CASP3, CAV1, CCDC86, CCHCR1, CCL14, CCL2, CCL20, CCL23, CCL3, CCL4, CCNL1, CCR7, CD14, CD209, CD274, CD28, CD40LG, CD55, CD69, CD80, CD86, CDH1, CDK5RAP2, CDKN1C, CEACAM1, CEACAM5, CENPF, CEP112, CEP135, CEP250, CEP350, CEP43, CEP68, CFH, CHEK2, CHMP2A, CHMP2B, CHMP5, CHPF, CHPF2, CIMAP3, CISD3, CIT, CKAP5, CLCC1, CLCN7, CLDN1, CLDN2, CLDND1, CLEC4M, CLEC5A, CLIP4, CNTRL, COL6A1, COLGALT1, COMT, COQ8B, COX10, COX18, CPNE3, CR1, CREB1, CRP, CRTC3, CSDE1, CSNK2A2, CSNK2B, CST5, CTNNB1, CTSB, CTSK, CTSL, CTSS, CUBN, CUL2, CWC27, CXCL1, CXCL10, CXCL11, CXCL2, CXCL3, CXCL5, CXCL8, CXCR1, CXCR3, CXCR5, CYB5B, CYB5R3, CYCS, CYP3A4, DAP3, DCAF7, DCAKD, DCTN2, DCTPP1, DDAH2, DDIT3, DDX1, DDX10, DDX21, DEDD2, DERA, DHCR7, DIDO1, DNAJC11, DNAJC19, DNM1L, DNMT1, DPH5, DPP4, DPY19L1, ECSIT, EDEM1, EDEM3, EEF1A1, EGFR, EHMT1, EIF2AK2, EIF2AK3, EIF2S1, EIF3F, EIF3M, EIF4B, EIF4E2, EIF4EBP1, EIF4H, ELANE, ELOB, ELOC, EMC1, ENDOU, ENO1, ENTPD1, EPCAM, ERBB2, ERBB3, ERC1, ERCC1, ERG, ERGIC1, ERLEC1, ERLIN1, ERLIN2, ERMP1, ERN1, ERO1B, ERP44, ESR1, ETFA, EXOSC2, EXOSC3, EXOSC5, EXOSC8, EZH2, EZR, F10, F2, F2RL1, F8, FAHD1, FAM120A, FAM162A, FAM8A1, FAR2, FASTKD5, FBLN5, FBN1, FBN2, FBXL12, FCN1, FEN1, FGB, FIS1, FKBP10, FKBP15, FKBP1A, FKBP1B, FKBP7, FLNB, FLOT2, FOS, FOXP3, FOXRED2, FURIN, FUS, FXYD1, FYCO1, FYN, G3BP1, G3BP2, G6PD, GADD45A, GADD45B, GBP1, GCC1, GCC2, GDF15, GET4, GFER, GGCX, GGH, GHITM, GIGYF2, GLA, GLUL, GNB1, GNG5, GOLGA2, GOLGA3, GOLGA7, GOLGB1, GORASP1, GPAA1, GPER1, GPHA2, GPX1, GRIPAP1, GRPEL1, GSK3A, GSK3B, GSN, GTF2F2, GZMB, HAT1, HBP1, HDAC2, HDAC6, HDAC8, HDGF, HEATR3, HECTD1, HERPUD1, HFM1, HGFAC, HGS, HIF1A, HK2, HMGB1, HMOX1, HNRNPA1, HNRNPUL2, HOOK1, HOXC6, HS2ST1, HS6ST2, HSBP1, HSPA4, HSPA5, HSPA8, HSPD1, HYOU1, ICAM3, IDE, IDI1, IFI30, IFI44, IFI44L, IFIH1, IFIT1, IFIT2, IFIT3, IFITM1, IFITM3, IFNA2, IFNG, IFNL1, IFTAP, IKBKB, IKBKE, IKBKG, IL10, IL13, IL17RA, IL18, IL1R1, IL1RAP, IL1RN, IL2, IL23A, IL2RA, IL2RB, IL36R, IL3RA, IL5, IL6, IL6R, IL6ST, IL7, IMPDH2, INHBE, INTS4, IRF3, IRF7, IRF9, IRS2, ISG15, ISLR, ITCH, ITGA4, ITGAM, ITGB1, ITIH3, JAKMIP1, KDM5B, KIN, KL, KLK11, KLK4, KLKB1, KMT2D, KPNA2, KPNB1, LARP1, LARP4B, LARP7, LAS1L, LCP1, LDHB, LMAN2, LOC102724594, LONP1, LOX, LPA, LRRC8A, LTB4R, LUC7L2, LY6E, MACROH2A2, MAP1LC3A, MAP7D1, MAPK1, MAPK14, MARK1, MARK2, MARK3, MAT2B, MAVS, MAZ, MBL2, MBP, MCL1, MDN1, MEPCE, MERTK, MFGE8, MGA, MIB1, MIF4GD, MIPOL1, MITF, MKRN2, MKRN3, MMP9, MNAT1, MOGS, MOV10, MPHOSPH10, MRFAP1, MRPS2, MRPS25, MRPS27, MRPS5, MT-CO2, MT-ND4L, MTARC1, MTCH1, MTOR, MUL1, MX1, MYC, MYCBP2, N4BP2L2, NAE1, NARS2, NAT14, NBN, NCAM1, NCOA5, NDFIP2, NDUFA10, NDUFAF1, NDUFAF2, NDUFB9, NEDD8, NEK9, NEU1, NFATC1, NFKB1, NGDN, NGLY1, NHERF1, NIN, NINL, NKRF, NLRP12, NLRX1, NMB, NOL10, NOMO3, NOTCH1, NOTCH3, NPC2, NPEPPS, NPHP3, NPIPB3, NPR2, NPTX1, NR2F2, NSD2, NT5E, NUP210, NUP214, NUP54, NUP58, NUP62, NUP88, NUP98, NUPR1, NUTF2, OAS1, OAS2, OAS3, OCIAD2, OS9, OSTM1, PABPC1, PABPC4, PALS1, PARP1, PCBP2, PCM1, PCNA, PCNT, PCSK6, PDCD1, PDE4DIP, PDIA4, PDZD11, PFDN5, PHB1, PHB2, PIF1, PIGO, PIGS, PIK3C3, PITRM1, PKP2, PLAT, PLD3, PLEKHA5, PLEKHF2, PLEKHO1, PLG, PLOD2, PMPCA, PMPCB, POFUT1, POGLUT2, POGLUT3, POLA1, POLA2, POLD1, POLR2B, POLR2E, POR, POU2F3, PPARGC1A, PPIA, PPIB, PPIG, PPIH, PPIL3, PPT1, PRIM1, PRIM2, PRKACA, PRKAR2A, PRKAR2B, PRKDC, PRKRA, PRL, PRPF3, PRRC2B, PRSS1, PSMA2, PSMD13, PSMD2, PSMD6, PSMD7, PSMD8, PTBP2, PTEN, PTGES2, PUF60, PUSL1, PVR, PYCARD, QSOX2, RAB10, RAB14, RAB18, RAB1A, RAB25, RAB2A, RAB5C, RAB7A, RAB8A, RABL6, RAD17, RAE1, RALA, RAP1GDS1, RB1, RBM28, RBM41, RBMXL2, RBX1, RCAN3, RCHY1, RDX, REEP5, REEP6, RELA, REN, RETREG3, RFC2, RHOA, RHOT2, RIGI, RIOX1, RIPK1, RNASEH2B, RNF128, RNF170, RNF41, RPL36, RPP38, RPS17, RPS20, RPS27A, RPS6KB1, RRP9, RSRP1, RTN4, RYBP, SAA1, SAA2, SAAL1, SBNO1, SCAP, SCARB1, SCCPDH, SCGB1A1, SDCBP, SDF2, SEC16A, SELENOS, SEPSECS, SERPINA10, SERPINA5, SERPINC1, SERPINE1, SERPING1, SFTPC, SFTPD, SGTA, SHFL, SIGMAR1, SIL1, SIRT5, SIRT6, SKP2, SLAMF1, SLC1A5, SLC25A21, SLC26A3, SLC27A2, SLC30A6, SLC30A7, SLC30A9, SLC34A3, SLC39A7, SLC44A2, SLC46A3, SLC6A14, SLC6A19, SLU7, SLX4, SMARCB1, SMOC1, SMPD1, SNAP47, SNIP1, SNRNP48, SNRNP70, SOD1, SPART, SPEN, SPI1, SQSTM1, SRA1, SRP19, SRP54, SRP72, SRPK1, SRSF5, SRSF7, SSR3, STAT1, STC2, STING1, STOM, STOML2, SUGP1, SUN2, SYVN1, TAP1, TAPBP, TAPT1, TARDBP, TARS2, TBCA, TBCB, TBK1, TBKBP1, TCF12, TCIRG1, TERF1, TERT, TF, TFEB, TGFA, TGM2, THBD, THTPA, TICAM1, TIMM10, TIMM10B, TIMM29, TIMM8B, TIMM9, TLE1, TLE3, TLE5, TLR4, TLR7, TLR9, TM2D3, TM7SF2, TMED5, TMEM39B, TMEM97, TMPRSS11A, TMPRSS11D, TMPRSS11E, TMPRSS13, TMPRSS2, TNF, TNFSF13B, TNKS, TNKS2, TOMM70, TOR1A, TOR1AIP1, TP53, TP63, TPSAB1, TPSB2, TRA2A, TRAF2, TRAF3, TRAF6, TRAP1, TRIM25, TRIM59, TRMT1, TSLIG3A, TTF2, TUBGCP2, TUBGCP3, TYRO3, TYSND1, UBAP2, UBAP2L, UBB, UBE2I, UBXN8, UCP2, UCP3, UGGT2, UHRF2, ULK1, UPF1, USP13, USP54, USP7, VCP, VDAC1, VDAC2, VIM, VKORC1, VMA12, VPS11, VPS39, WASHC4, WFS1, WIPI1, WIPI2, XBP1, XPA, XPO1, YAE1, YIF1A, YWHAE, ZC3H12A, ZC3H18, ZC3H7A, ZC3HAV1, ZDHHC5, ZEB1, ZFYVE1, ZNF318, ZNF410, ZNF503, ZYG11B

Column: pone.0246901.s003.xlsx-File_S2-Gene_name_1
Genes (70): ADA, ADAR, ADARB1, AKT1, BECN1, CCL2, CCL5, CD4, CD81, CD9, CEACAM5, CLEC4D, CORIN, CTSB, CXCL10, CXCL8, DPP4, EIF2A, EIF2AK2, EIF3A, FURIN, G3BP1, G3BP2, HSPA5, IFIH1, IFIT1, IFNA1, IFNA2, IFNB1, IFNL1, IKBKE, IL10, IL17A, IL17F, IL1R1, IL2, IL23A, IL4, IL6, IRF3, ISG15, KLK11, KPNA3, KPNA4, MAVS, MBP, MTOR, NELFCD, NFKB1, PHLPP1, PRKRA, RCHY1, RELA, RIGI, RNPC3, SKP2, SPINT1, ST14, SYK, TAF1B, TBK1, TGOLN2, TIA1, TMPRSS11A, TMPRSS11D, TMPRSS13, TMPRSS2, TNF, TRIM25, UVRAG

Column: pone.0246901.s002.xlsx-File_S1-Gene_name
Caption: After removing duplicate gene names among the reviewed publications (data in **S1 File**)  The literature mined information.(XLSX)  Click here for additional data file
Genes (489): ABO, ACAD9, ACADM, ACE2, ADA, ADAM17, ADAM9, ADAMTS13, ADAP2, ADAR, ADARB1, AGTR2, AKT1, ALB, ANPEP, AP2A2, AP3B1, APOBEC3A, APOBEC3B, APOBEC3G, AR, ARHGEF3, ARRB1, ASPSCR1, ASS1, ATF6, ATG16L1, ATG5, ATG7, ATP6AP1, ATP6V1A, AVP, AXL, BAG2, BBS9, BCL2, BCL6, BCS1L, BECN1, BRD2, BRD4, BSG, BST2, BTK, C1QTNF1, C1RL, C3, CAB39L, CASP3, CAV1, CCL14, CCL2, CCL20, CCL23, CCL3, CCL4, CCL5, CCR7, CD14, CD274, CD28, CD4, CD40LG, CD55, CD69, CD80, CD81, CD86, CD9, CDH1, CDK5RAP2, CDKN1C, CEACAM1, CEACAM5, CENPF, CFH, CHMP5, CIMAP3, CLCN7, CLDN1, CLDN2, CLDND1, CLEC4D, CLEC4M, CLEC5A, COL6A1, COMT, CORIN, COX10, COX18, CR1, CREB1, CRP, CSNK2A2, CST5, CTNNB1, CTSB, CTSK, CTSL, CTSS, CUBN, CXCL1, CXCL10, CXCL11, CXCL2, CXCL3, CXCL5, CXCL8, CXCR1, CXCR3, CXCR5, CYB5R3, CYCS, CYP3A4, DAP3, DCTPP1, DDIT3, DDX10, DDX21, DERA, DHCR7, DNMT1, DPP4, EDEM1, EDEM3, EGFR, EHMT1, EIF2A, EIF2AK2, EIF2AK3, EIF2S1, EIF3A, EIF4E2, EIF4EBP1, EIF4H, ELANE, EMC1, ENDOU, ENTPD1, EPCAM, ERBB2, ERBB3, ERCC1, ERG, ERLEC1, ERLIN1, ERLIN2, ERN1, ERO1B, ESR1, ETFA, EXOSC3, EZH2, F10, F2, F8, FAM120A, FBLN5, FBN1, FBN2, FCN1, FEN1, FGB, FIS1, FKBP10, FKBP1A, FKBP1B, FKBP7, FLNB, FLOT2, FOS, FOXP3, FURIN, FUS, FXYD1, FYN, G3BP1, G3BP2, G6PD, GADD45A, GADD45B, GBP1, GDF15, GET4, GGCX, GIGYF2, GLA, GLUL, GNB1, GOLGA7, GOLGB1, GPAA1, GPER1, GPHA2, GSN, GTF2F2, GZMB, HAT1, HBP1, HDAC6, HDAC8, HDGF, HERPUD1, HFM1, HGFAC, HIF1A, HK2, HMGB1, HMOX1, HNRNPA1, HNRNPUL2, HS6ST2, HSPA4, HSPA5, HSPA8, HSPD1, HYOU1, ICAM3, IDI1, IFI30, IFI44, IFI44L, IFIH1, IFIT1, IFIT2, IFIT3, IFITM1, IFITM3, IFNA1, IFNA2, IFNB1, IFNG, IFNL1, IKBKE, IKBKG, IL10, IL13, IL17A, IL17F, IL17RA, IL18, IL1R1, IL1RAP, IL1RN, IL2, IL23A, IL2RA, IL2RB, IL36R, IL3RA, IL4, IL5, IL6, IL6R, IL6ST, IL7, IRF3, IRF7, IRF9, IRS2, ISG15, ITCH, ITGA4, ITGAM, ITIH3, KDM5B, KIN, KL, KLK11, KLK4, KLKB1, KPNA2, KPNA3, KPNA4, LDHB, LMAN2, LOC102724594, LONP1, LOX, LPA, LRRC8A, LTB4R, LUC7L2, LY6E, MAP1LC3A, MAPK1, MAPK14, MARK3, MAVS, MAZ, MBL2, MBP, MERTK, MFGE8, MGA, MIB1, MITF, MMP9, MRFAP1, MTOR, MUL1, MX1, MYC, NARS2, NBN, NCAM1, NEDD8, NELFCD, NEU1, NFATC1, NFKB1, NGLY1, NKRF, NLRP12, NOTCH1, NOTCH3, NPC2, NPEPPS, NPR2, NR2F2, NT5E, NUP98, NUPR1, OAS1, OAS2, OAS3, OSTM1, PABPC1, PABPC4, PALS1, PARP1, PCNA, PCNT, PDCD1, PDIA4, PHB1, PHB2, PHLPP1, PIF1, PIGO, PIK3C3, PKP2, PLAT, PLD3, PLG, PLOD2, POFUT1, POGLUT2, POGLUT3, POLR2E, POR, POU2F3, PPARGC1A, PPIA, PPIB, PPIG, PPIH, PPT1, PRKDC, PRL, PRPF3, PRSS1, PSMD13, PSMD2, PSMD6, PSMD7, PTEN, PTGES2, PUF60, QSOX2, RAB1A, RAB25, RAB2A, RABL6, RAD17, RELA, REN, RHOA, RHOT2, RIGI, RIOX1, RNASEH2B, RNF170, RNPC3, RPL36, RPS27A, RPS6KB1, SAA1, SAA2, SCARB1, SCGB1A1, SDF2, SEC16A, SELENOS, SERPINA10, SERPINA5, SERPINC1, SERPINE1, SFTPC, SHFL, SIL1, SIRT6, SKP2, SLAMF1, SLC26A3, SLC34A3, SLC39A7, SLC6A14, SLC6A19, SLU7, SLX4, SMARCB1, SMOC1, SMPD1, SNRNP70, SOD1, SPI1, SPINT1, SQSTM1, SRA1, SRP19, SRP54, SRPK1, SRSF5, SRSF7, ST14, STAT1, STOM, STOML2, SUGP1, SYK, SYVN1, TAF1B, TAP1, TAPBP, TARDBP, TBK1, TCF12, TCIRG1, TERT, TF, TFEB, TGFA, TGM2, TGOLN2, THBD, TIA1, TICAM1, TLE1, TLR4, TLR7, TLR9, TM7SF2, TMPRSS11A, TMPRSS11E, TMPRSS13, TMPRSS2, TNF, TNFSF13B, TNKS, TNKS2, TOR1A, TP53, TP63, TRA2A, TRAP1, TRIM25, TTF2, TYRO3, UCP2, UCP3, UHRF2, ULK1, UPF1, USP13, UVRAG, VCP, VDAC2, VIM, VMA12, WFS1, WIPI1, WIPI2, XBP1, ZC3H12A, ZC3HAV1, ZDHHC5, ZEB1, ZFYVE1
